Paper: PMC13813768
Gene lists read by software from the paper's tables and supplementary files (Rummagene). Names were converted to human gene symbols, whatever the organism studied; row order is not kept.

Column: v1.xml-Table_2-Protein
Genes (5): PKN1, CTSD, ADORA2B, CXCR4, FASN
